Source: Rummagene, which extracts columns of genes from supplementary tables. Genes are given as human symbols even where the study used another organism, and not in the table's order.

Genes (277): SPTY2D1, NFX1, MYBBP1A, ALYREF, FAU, MT1F, RPS8, RPL36A, ZNF207, RPL38, LRP1, H2AZ1, R3HDM1, ARL6IP4, MRRF, FRG1, H1-2, TCP1, SUB1, ATG2A, WDR33, MRPS12, RPL27, WWOX, HMGN2, CSRP1, REXO4, CHTOP, CRIP2, H1-10, FUS, KRT23, PSIP1, HP1BP3, RPS27, TXN, SPATS2L, SREK1IP1, ALB, RPS18, RPS13, EWSR1, ITGB1, THOC2, SLTM, EBNA1BP2, MCCC1, LSM14A, TAGLN2, SURF6, MRPL33, MORF4L1, RPL13, FBL, GTPBP4, RBM33, MRPS11, HNRNPC, RPL21, RPL37, CAMK4, HNRNPA3, ZNF22, CCN1, CIRSR, CCDC86, GPRIN3, SLPI, TUBB3, RPS3A, RPL29, H1-0, RPL4, NOP56, RPL28, SF3B4, RPL6, MRPL27, ZNF706, CCDC137, KRT18, RRP1B, RPL37A, MRPL14, EXOSC10, CORO1B, HMGN1, NOM1, ZNF512B, HNRNPR, HMGB2, RPS15, CCDC59, ZFC3H1, CKAP4, RSL1D1, KRT2, RPL30, ACTA2, SCAMP1, BUD31, RRBP1, PPIB, RPL22, TOP1, RPL23A, UBA52, WDR46, RAB11FIP2, VAMP2, RPL26L1, RPL36, RPS7, RAB11FIP1, RPL10, TSR1, RPS6, RPL27A, RPL35, SFPQ, MACF1, MAP4, H2AC6, TMA16, ANXA2, NSA2, AHNAK2, NOP16, FASN, AHCTF1, SPATA31H1, RPL7A, CENPV, KIN, HMGA1, NOLC1, HMGN3, HNRNPA1, RPL34, TPCN2, TUBA1A, PDAP1, IL20RB, MUC13, RPS19BP1, PHOX2B, PRDX1, ANXA1, ATRX, RBMX, CRIPT, RPL35A, RPS16, TCOF1, RPS4X, RPS23, KHDRBS1, EEF1A1, H1-5, AURKAIP1, YKT6, TMPO, RPS20, RPL32, SERBP1, MAP4K5, TACC1, H2BC13, ACACA, RPL18, RPL39L, PRPF40A, AKAP12, SRP14, RPS25, SRP72, HMGB1, HNRNPU, FGF2, MT2A, EDF1, DDX17, RPL14, ARHGAP1, RAB11A, H2BC18, SLFN5, MKI67, LBR, FLNA, RPL31, LAMC1, KRT10, NUMA1, KRT9, FKBP3, NPM1, C19orf53, CTCF, RPL19, RPL15, SNRPD3, PCCA, LDLR, GNL3, CPSF6, SERF2, CRIP1, GNL2, RBM27, H1-3, C1orf35, HMGA2, MANF, MECP2, PIN4, DNTTIP2, SRP19, AHNAK, TRIP12, NUSAP1, RPL23, CTTN, H2BC26, PRSS1, NOP58, RPS27A, MYH9, DDX42, MRPS18C, NOP2, EIF1AY, C19orf33, PC, TAF15, MYOF, LLPH, RPL8, RBMXL1, RPL36AL, RPL26, POLR1F, RPS24, TTN, HNRNPL, HNRNPA0, CD2AP, MT1X, CCDC124, RPL24, RAB11FIP5, SART1, CNBP, RPS11, HNRNPA2B1, ZC2HC1A, RPS14, LASP1, RPL18A, SCAF1, RRS1, HMGB3, EGFR, RPL3, KRCC1, MORF4L2, FTSJ3, NONO, LSM14B, PRRC2A, RPS29, LYAR, SLC3A2, KRT1, GPATCH4, RRP12, BBX
Column: mbio.00721-22-s0002.xlsx-Table_S1-Gene_Symbol

Paper: PMC9239208
